Paper: PMC11282866
Source: Rummagene, which extracts columns of genes from supplementary tables. Genes are given as human symbols even where the study used another organism, and not in the table's order.

Column: 12885_2024_Article_12652.nxml-Table_1-Target_antigens
Genes (12): CD19, CD22, CD33, CD79B, EGFR, ERBB2, F3, FOLR1, NECTIN4, TACSTD2, TNFRSF17, TNFRSF8

Column: 12885_2024_12652_MOESM1_ESM.docx-0-Target; 12885_2024_12652_MOESM1_ESM.docx-0-Drug_Number
Genes (33): ADAM9, AXL, CA9, CD19, CD22, CD276, CD37, CD38, CD70, CD79B, CEACAM5, CLDN18, EGFR, EPHA2, ERBB2, F3, FGFR2, GUCY2C, IGF1R, IL2RA, LYPD3, MET, MUC1, MUC16, NECTIN4, ROR2, SLC39A6, SLC44A4, TACSTD2, TNFRSF17, TNFRSF8, TPBG, VTCN1
